Paper: PMC5742374
Source: Rummagene, which extracts columns of genes from supplementary tables. Genes are given as human symbols even where the study used another organism, and not in the table's order.

Column: je-28-003.nxml--Genes
Caption: same interpretation of the results is applied to Table 10, Table 12, and Table **13**  Univariate and multivariate meta-regression analyses of eligible longitudinal studies for odds ratio for type 2 diabetes mellitus (T2DM) for 1 increment in risk alleles carried in relation to diabetes-associated single nucleotide polymorphisms (SNPs) by whether or not each of the top 10 of the commonly used genes in this meta-analysis was examinedacoefficientCDKAL1TCF7L2CDKNHHEXIGFBP2SLC30A8KCNJ11PPARγFTOKCNQ1R-squaredF-test
Genes (8): KCNQ1, HHEX, IGFBP2, SLC30A8, CDKAL1, FTO, KCNJ11, TCF7L2
